Paper: PMC7901959
Gene lists read by software from the paper's tables and supplementary files (Rummagene). Names were converted to human gene symbols, whatever the organism studied; row order is not kept.

Column: Table_1.DOCX-1-Primary_antibody
Caption: 2−ΔΔCT. All data represent the average of three replicates. The primers are listed in **Supplementary Table 1**  Click here for additional data file
Genes (7): TRIM6, HSPA5, TSC2, GAPDH, EIF2AK3, RPS6KB1, TSC1
